Paper: PMC12004575 (part 2 of 2)
Source: Rummagene, which extracts columns of genes from supplementary tables. Genes are given as human symbols even where the study used another organism, and not in the table's order.

Column: 12885_2025_14080_MOESM3_ESM.xlsx-Sheet1-Unnamed_3
Genes (412): SLC35D2, COX6B1, ARF4, TSPAN13, ACADS, ATP5PF, EPS8L3, AHCYL1, FABP1, EEIG1, LAPTM4B, HADHB, EDF1, PANK3, MUC13, BCL2L15, REG1A, BTNL8, SEMA3B, PRDX2, FABP2, PNPLA2, HIP1R, CYP4F12, FHIP1A, CFTR, PCSK5, HEBP1, PRR13, PRDX5, SLC4A7, RAP1GAP2, KRT20, ITPKC, ACSL5, SLC9A1, CYSTM1, ACAA1, TRIM16, COX7B, STAP2, BAIAP2L2, SLC39A14, UQCRC2, COX6A1, MT1X, TST, ATP1A1, GIPC2, MGAM2, HMGCS2, CYP3A5, ABO, AIG1, CYP2C18, GBA2, MGST3, FAM234A, CNKSR3, HEPH, ACY1, SDCBP2, NDUFS7, NDUFA13, TFF3, CHCHD10, PPP2CB, TRAF4, MICALL2, C6orf132, DENND5B, FBLIM1, SHROOM3, RETSAT, NDUFB9, COBL, SREBF1, KRT8, SUCLG1, LMTK2, NDUFC1, MUC3A, ACOT11, MT1H, MT1G, ARL6IP4, EFNA1, MYO7B, PTPRF, RAPGEFL1, AKR7A2, NCKAP5, VMP1, AOC1, TM4SF4, MAGI3, MCRIP2, PMM1, SLC5A1, TMBIM1, FMO5, CBLC, TPM1, EPS8L2, UQCRC1, NBL1, TRAK1, ATP5F1B, ETFB, PXMP2, PRAP1, CDHR2, ABHD2, RPS27L, PDLIM1, GUCD1, SMIM24, PEBP1, ATP5F1D, WWC1, COX5A, CDH17, EEF2, NUCB1, TMEM45B, COX5B, CCL15, NDUFV1, RBP2, TP53I3, PLCB3, ETHE1, AGPAT2, UQCRH, ARFIP2, PPP1CC, SFN, HKDC1, ABCD3, CBR1, NPAS2, PCK2, RHOC, LENG8, APOA1, SEC31A, CCDC68, JUP, ACO2, NAPRT, GATA4, MAPK3, DUSP8, CALML4, TMEM120A, CENPV, REEP6, ACOX1, TUBB2A, MKNK2, NDUFB10, POR, ATP5F1A, ADI1, ANO10, MGAT5, BTG2, GNG12, ABCA5, ELOVL7, KCNJ3, LRRFIP2, CDH1, OAT, TM4SF5, CNDP2, SCP2, ETFA, MT-CO1, MT-CO3, RHPN2, PPARA, RAVER2, ANKRD9, GPA33, NDUFA1, MT1E, ECHDC2, HSD17B2, COMTD1, RALGPS1, TOR1AIP2, SERPINB6, PCK1, CDHR5, CISD3, DGAT1, MIA2, MT1F, ST14, OGDH, HNF4G, PRDM16, GUCY2C, IFRD1, TJP1, MYO15B, CYC1, H2AJ, CHP1, KIAA1671, FAM3B, MYO1E, HSD17B4, HTATIP2, CDC42EP5, COQ4, TMEM238L, FAM3C, XDH, FAM13A, NDUFB3, TICAM1, ANXA13, CPT1A, MS4A8, ADIPOR2, DHRS11, MGAT4B, HIGD1A, MT2A, SEPHS2, SLC41A2, AMN, NDUFB7, SLC25A1, ECI1, MVP, TOM1L1, GOLGA4, HPGD, ACADVL, MT1M, ID1, PLIN3, EXT1, CORO2A, SLC39A5, KHK, PLS1, PRR15L, MUC17, ALDOB, A1CF, CAPN5, LGALS4, AKR7A3, TENT5A, CLTB, TBX3, S100A14, MEIS2, WDR1, CA2, MYO1A, AGR3, TTC38, CCDC25, PRKCZ, SLC4A4, CRYL1, GSR, XPNPEP1, TNFRSF1A, FIS1, TMPRSS2, CAMK2N1, SLC67A1, KAZN, CDS1, ECHS1, PPP1R16A, SH3RF2, CD2AP, PHGR1, MAOA, H1-0, APOA4, CLDN15, B3GNT5, MYH14, EPB41L4B, P4HB, SIPA1L3, NDRG1, COX8A, PLAC8, PLEKHA7, ANXA11, GSTA1, ETS2, WEE1, MARVELD3, ATP8B1, ABTB2, HADH, EPN1, PALS1, TXNDC17, LPGAT1, TFG, KCNK5, AKR1B10, EPHX2, KALRN, ITPK1, LPIN2, SOCS6, COX7C, PDGFA, NDUFAB1, AFG3L2, AKR1C3, GNA11, CCL28, ADIRF, NEDD4L, SMPD3, ALKBH7, CYB5A, PLD1, ABHD3, MFSD2A, VDR, RAMP1, NECTIN2, GDA, SAT2, NECTIN3, CGN, ATP5IF1, TMEM41A, TPD52, ACTN4, DNPH1, PRAG1, TJP3, ATP5MJ, PFKFB2, UQCR11, CISD1, ESRRA, ATP5MC1, COA3, RPS6KA1, CMBL, RASSF6, MISP, CRACD, CLUH, SLC39A4, TDP2, CLDN7, CASZ1, AP1AR, CXADR, NR5A2, PEPD, USH1C, PTGR1, HSD17B11, CES2, SLC31A1, RIOK3, MALRD1, PTPRH, OCLN, CDC42BPA, ONECUT2, MPST, UQCRQ, ENTPD7, VIL1, MALL, RAB17, ANPEP, HSPB1, PIGR, REEP3, ALDH1A1, FUT2, POLD4, EPCAM, TMEM256, FBP1, IDH1, CTNND1, DNASE1, LNX1, PDK4, HADHA, CHKA, ESPN, MFN2, NHERF1, CMPK1, DPP4, THSD4, LNX2, SPINT1, DDT, MTUS1

Column: 12885_2025_14080_MOESM3_ESM.xlsx-Sheet1-Unnamed_4
Genes (57): DCXR, PSCA, VSIG1, PRSS22, ITGB4, CLIC3, ECM1, DAPK1, BMP8B, CRIP2, PDLIM7, S100A16, ELF3, AHNAK, HSPB1, GSN, ADAM9, EPS8L1, CAVIN3, HES1, IL1RN, SLC45A3, RAB15, GJB3, LMNA, CD55, MDK, S100A14, AKR1B10, ABHD4, TACSTD2, TTC9, PHLDA3, AQP5, TIMP2, WWC2, S100A11, PDZK1IP1, PHLDA2, ANXA3, MSLN, BOK, FOSL1, PLAUR, KIFC3, RHOD, VAMP5, VNN1, S100A4, CXCL16, AK1, SERPINB5, ANXA1, HES4, P2RY2, HYAL1, PLCD3

Column: 12885_2025_14080_MOESM3_ESM.xlsx-Sheet1-Unnamed_5
Genes (87): ACVR2A, APC, CTNNB1, PTPN11, FBXW7, MAP2K1, DICER1, CYLD, EPHA7, TCF7L2, PARP4, MYH9, CDKN2A, EGFR, CDH1, HLA-A, GNAS, SMAD3, FANCD2, RNF6, FAT3, ROBO2, TAF1L, BCORL1, SMAD2, FLCN, MTOR, PIK3R1, USP6, PTEN, TGIF1, ARID1A, RSPO2, GRIN2A, AMER1, SIRPA, ARID1B, TP53, RRN3, ZFHX3, BCOR, RNF43, RBM10, NRAS, KMT2C, DCC, ERBB2, NBEA, LRP1B, SMARCA4, ERBB3, BIRC6, EP300, SOX9, BCL9, USP9X, PCBP1, DUSP16, MAP3K1, AKT1, KRAS, ATM, FGFR1, RAF1, TBX3, BCL9L, MUC6, MUC20, LATS2, SMAD4, ERBB4, SLC34A2, PIK3CA, JUN, TSC2, FAT4, BRAF, CARD11, BMPR1A, MAP2K4, PPP2R1A, ELF3, AFDN, CSMD3, HRAS, NCOR2, CHEK2

Column: 12885_2025_14080_MOESM3_ESM.xlsx-Sheet1-Unnamed_6
Genes (1124): IRF8, H2AC16, REV3L, NFIB, CAMTA1, GNA13, SET, BAALC, NCOA1, KMT2A, PCLO, KEAP1, RECQL4, PDGFB, SSX1, EIF2B1, SESN3, DCUN1D1, BRIP1, ARID1A, PHF6, HOXC11, AFDN, HMGA1, CYSLTR2, HLA-C, DICER1, HDAC4, TTL, IRS1, FGF19, MLH3, INPP4B, DDR1, CD274, GOLGA5, ARHGAP35, FEV, MTAP, ABL2, DKK4, MLF1, TLX1, EP400, ACTB, NSD3, TAF1, U2AF2, STK11, IL3, SETDB1, STAT2, NSD1, DUSP2, SERPINB3, PDS5B, FOXP1, RAD17, EXT1, CLTCL1, BTLA, FLT4, ERCC2, NADK, GREM1, H3C3, RAC1, EBF1, ELK4, DNMT3B, XRCC1, GPC3, FLYWCH1, SDHC, BCL11B, BCL2, PIK3C3, FGF4, AFF1, ARID2, APLNR, CCNE1, PPFIBP1, ATP6V1B2, CBFB, YY1AP1, HOXB13, ZNF750, STAG2, HOXD11, MYO5A, SLC1A2, HTATIP2, ELF4, MYC, LASP1, MEF2D, PRRX1, TENT5C, RASGEF1A, H3C11, NIN, TCL1A, RICTOR, HNRNPA2B1, CDKN1B, ERCC4, CDK6, MYD88, WDR90, PTK7, CD74, CDKN1A, HOXD13, PLCG1, CTR9, PDCD11, TRIM33, STAT5A, USP8, TCF3, MLH1, UPF1, HGF, EPS15, TAL2, ARID3A, CDKN2C, PAX5, STK40, FYN, ONECUT2, MERTK, MITF, SMARCA1, H2AC11, INSR, SCG5, SFRP4, SS18, FUBP1, VEGFA, LCP1, PPP2R1A, WT1, FOXN4, MAP3K1, FAT1, WIF1, CREB1, CNBP, CARD11, EPHB1, IL10, FES, FOXF1, WRN, TGFBR1, BCL11A, MLLT11, HSD3B1, PLK2, NFKBIE, ZRSR2, MYCN, EXT2, EZH1, TET2, PHF19, EPAS1, NBN, INPPL1, NUP93, NCOA3, RAD51B, SFRP1, H2BC12, PDPK1, TLE4, KNSTRN, IFNAR1, ZMYM3, H2BC17, CDH4, NUTM2B, ECT2L, MAPK3, FAS, TCF12, CBFA2T3, MAP2K4, NUMA1, JAZF1, IDH2, H2BC4, FANCE, HOXC13, PUM1, UBE2A, ATXN7, TRAF3, BBC3, FZR1, MYCL, AXIN2, FGF3, HIF1A, LTK, SESN2, TMPRSS2, SPOP, PDGFRA, MAP3K14, IKZF3, SPRED1, RRAGC, CLIP1, WAS, PRDM14, CIC, AXIN1, GNAS, DIS3, LATS2, RTEL1, RSPO3, PAX8, BABAM1, CKS1B, BCL2L11, HDAC2, TSHR, ALDH2, BCL9L, FANCF, E2F3, EZH2, CDH1, PSMB2, KAT7, MUC1, CIITA, FGF12, PBRM1, XRCC2, YPEL5, CEBPA, PNRC1, KSR2, MAF, ESR1, TFRC, SOCS3, BRCA2, PREX2, SP140, KMT5A, ADGRA2, FUS, BCL6, ARID1B, PPM1D, CSF1R, DDR2, SF3B1, NR4A3, PTEN, BTG1, MYH9, TET3, CSF3R, SMARCE1, CANT1, INPP5D, CSDE1, PARP2, FBXW7, SNCAIP, COL2A1, TRD, PDCD1, RRAS, CEP43, EGFL7, RRAS2, GNA12, MN1, POLQ, OMD, SRSF2, FOXO3, SLX4, NTRK3, ARHGEF28, ACSL3, ERBB3, CBL, RNF43, TRIM24, RASA1, ABI1, PIK3CA, TLE3, TBX3, TNFRSF17, IDH1, KMT2B, BCL2L2, SOX17, FGF10, HSD17B2, TMEM127, FLT1, CRBN, NF2, LMNA, RECQL, LATS1, CMTR2, FGF14, STAT1, PATZ1, MNX1, TNFRSF14, AKT1, NCOR2, RAF1, CASP8, XPC, CUX1, TFG, POU3F2, FCRL4, H3-3B, TAF15, TRAF7, MS4A1, SRC, BCOR, CTLA4, IGF1R, ARID4B, SMAD4, CHEK2, CD79A, ALDH1L2, CREBBP, RPTOR, PCSK7, STAT4, DDX10, GAB2, FCGR2B, SLC34A2, CCNB3, MAP3K7, CCDC6, TFPT, TUSC3, EP300, CDC73, KLF2, STAT5B, GATA3, EIF3E, GRIN2A, H2AC17, CACNA1D, SNX29, PPP1CB, ARID3C, MSH3, FHIT, ACKR3, PPARG, MYBL1, NFE2L2, MST1R, TRIB3, WWP1, PIK3CG, SMARCA4, KRAS, PPP6C, TRG, LRP5, EWSR1, TFEB, TYK2, IRF4, GOPC, H3-4, SMARCB1, SMO, ARID5A, CARS1, PAX3, RXRA, SETD1A, RAD51D, NHERF1, DDX41, PPP2R2A, IQGAP1, LEF1, PAK3, LRRK2, NOTCH3, RHEB, CHCHD7, AKT3, KCNJ5, FGFR4, COL1A1, AURKA, CD79B, BIRC3, KLF5, AGO1, GNAQ, NUTM2A, KDM5C, CDC50A, CDKN2A, EZHIP, FAT4, RET, ACSL6, TP63, LYN, PCBP1, PRKAR1A, NUP214, POU5F1, PHLPP2, XBP1, FLT3, MAP3K6, HEY1, ETV4, IRF1, PMS1, PDGFRB, SF3B2, TAP1, KLK2, EGFR, IKBKB, SETD3, FGF23, HOXA3, PARP1, MAX, H1-5, SETD7, EED, RABEP1, CAD, MPL, HOXA11, GPS2, HIRA, GTSE1, PTPN14, TLL2, RAD54L, SEC31A, TGFBR2, H4C9, LMO2, KLF4, PRDM16, DNMT3A, SHOC2, HERPUD1, CCNQ, EIF4A2, AJUBA, IL2, ECSIT, ZBTB16, RAB35, STIL, KDM5D, SPRTN, PMS2, SS18L1, FANCA, CNTRL, RNASEH2B, KDM6A, PTPRK, ZNF331, SUFU, TPM3, MYOD1, ETS1, POT1, U2AF1, H3C7, PIK3C2G, INPP4A, FAF1, SFRP2, ATF1, SND1, PAG1, MECOM, NFATC2, CDX2, TRAF2, EPHA7, PRCC, NFKB2, MET, GAB1, ACTG1, GADD45B, DDIT3, ATIC, H3C10, PAK5, TOP1, PLAG1, SLIT2, ZNF521, MAFB, FGFR2, IKBKE, YWHAE, REL, LCK, SUZ12, SLC45A3, NKX2-1, EMSY, USP6, VTCN1, H3C13, H2BC5, KDM5A, SYK, PDK1, PMAIP1, MTCP1, MYO18A, STAG1, ANKRD11, PLCG2, EIF1AX, ATP2B3, LRIG3, ZNF703, H1-4, ARAF, PBX1, RAD21, BTG2, NTHL1, HMGA2, ATG5, TNFRSF11A, IGL, RUNX2, MBD4, GPHN, SMAD3, STAT6, ALK, CCND2, ETV1, DKK2, CUL3, REST, BAX, PIM1, APOBEC3B, ERF, ID3, NPM1, MDM2, PER1, XIAP, ERCC5, BMPR1A, IGF2, POLG, ALB, CENPA, KMT2D, CRTC3, RMI2, BCORL1, HOXA13, MGA, LZTR1, FBXO11, NRG1, EPCAM, OLIG2, BCL2L1, SOCS1, RIT1, JAK1, MKI67, MAP2K1, CUL4A, RHOA, SDHAF2, PRF1, GATA6, DUSP22, LPP, ZNF217, MAGED1, TONSL, PALB2, MEF2C, ERCC3, TERT, JARID2, SOX2, FANCC, MDM4, SETBP1, CREB3L1, GABRA6, ATXN2, SOX9, SALL4, ABRAXAS1, BTK, IL6ST, CARM1, SEPTIN5, CHEK1, BRCA1, IL21R, ADHFE1, MAL2, CDC42, NCOA2, EXOSC6, WHR1, MSI1, SOX10, FGFR3, POU2AF1, PTPRO, CDK8, PHLPP1, TRB, UBR5, HNF1B, SMC1A, GMPS, APH1A, EPHB4, EML4, TP53BP1, RPS6KB2, IGF1, ZFP36L1, NCSTN, EPHA5, CLP1, BUB1B, TSC1, SERP2, SDC4, KEL, CXCR4, MTOR, CRTC1, ID1, CALR, MSN, FOXA1, NDRG1, MAD2L2, DDB2, SMYD3, TCEA1, DNM2, GTF2I, SLFN11, CCND3, CDK4, CD19, H2BC8, RALGDS, TCF7L2, PTPN2, LARP4B, PAK1, MED12, P2RY8, RPN1, PPP4R2, H3C4, ATRIP, YY1, PTCH1, VHL, DKK3, NCOA4, MAP4K4, BRD3, FSTL3, ARID4A, ICOSLG, MYH11, CCN6, WDCP, KAT6A, RAC2, SEPTIN9, HIP1, ATP6AP1, SFPQ, ELOC, CTNNB1, NOTCH4, ZNF24, KDR, MSH6, HLA-B, RUNX1, CCND1, AXL, MIB1, GSK3B, NFE2, SOS1, CYP17A1, DAXX, SZT2, MEN1, EGR1, CD36, H3C6, KNL1, H2BC11, HRAS, TRRAP, CNOT3, NF1, KDSR, ITPKB, NT5C2, SMARCD1, YAP1, ESCO2, FBXO31, CD276, RNASEH2A, RUNX1T1, PDCD1LG2, NTRK1, PTPRD, CSF1, AKT2, CTNNA1, PIGA, SETD2, H3C8, CYP19A1, FSTL1, PIK3CD, ERBB4, SDHB, PTPRB, FGF6, ARNT, INHBA, CBLB, ARHGAP26, DCTN1, ASXL2, FANCD2, B2M, AFF4, VAV2, TAL1, H1-2, ERBB2, PARP3, PRDM1, SMC3, ZNF384, H2AC6, TET1, BLM, RAP1GDS1, TLE2, SEPTIN6, CBLC, KTN1, RHOH, PRKN, ASPSCR1, RNF213, CHD4, MEF2B, INHA, CD58, FOXL2, PAFAH1B2, PTPRT, SRSF3, PTPN1, BCL9, RBM15, MCL1, PICALM, TRIP11, ATP1A1, TPM4, DAZAP1, SETD1B, RPL10, GRM3, FGFR1, MYB, HNF1A, NUTM1, MDC1, HLA-A, ELL, ZBTB20, COP1, KIF5B, GATA1, KLF3, ING1, HOXA9, PASK, CDK12, RANBP2, TAP2, AR, PCM1, PRPF8, JAK3, RAD51C, KDM2B, XPO1, MOB3B, H3C12, TP53, ACVR1B, NKX3-1, MBD6, HDAC1, SH2D1A, DUSP4, PTPRS, BAP1, GID4, H3C14, BRAF, KIT, PML, PGBD5, TSC2, NOTCH2, ROS1, CD22, ZNRF3, CILK1, ARID3B, MSH2, BCL10, ROBO1, RB1, SQSTM1, GNB1, IKZF2, MPEG1, SMARCA2, NACA, LIFR, ATR, CRLF2, DKK1, IRF2, HSP90AA1, PRKACA, SOCS2, JAK2, SH2B3, MAPK1, PRKD1, IL7R, H3C1, CHIC2, NRAS, TEC, RARA, TRIM27, IRS4, DNAJB1, SDHA, ETAA1, EPHA3, ERC1, ELF3, CTCF, TBL1XR1, DDX3X, LTB, ATM, MAP3K13, AGO2, PC, ETV5, H3-3A, ARHGEF12, ERG, DNMT1, SESN1, MLLT6, MIDEAS, YES1, CHN1, MGAM, FOXO1, CDH11, MRE11, IGH, RAD51, MST1, ATRX, H4C6, CHTF8, LMO1, VAV1, LGR5, TLX3, PTPN6, MKNK1, ELP2, PRKDC, H1-3, CHD2, BARD1, HSP90AB1, FANCL, SIX1, MRTFA, INTS6, APC, NUP98, POU3F4, MLLT10, HDAC7, TRA, IRS2, PRSS1, MUTYH, SETDB2, FANCG, HLF, S1PR2, SSX4, IKZF1, NFKBIA, XPA, QKI, STAT3, FLCN, TIGAR, SPEN, PDE4DIP, SHQ1, EPOR, RBM10, RSPO2, NOD1, SMG1, PRSS8, TCL1B, GNA11, KLHL6, BCL7A, AURKB, ACVR2A, DROSHA, CCNB1IP1, WWTR1, RELN, CRKL, DEK, EIF4E, SETD4, NTRK2, KAT6B, TLE1, RPL22, ARID5B, PHOX2B, SDHD, TIPARP, KBTBD4, KMT2C, SETD5, ITK, EZR, LRP6, DDX4, NOTCH1, SGK1, ASMTL, GLI1, PAX7, STRN, FIP1L1, MALT1, MAPKAP1, BCR, CD70, ACVR1, PIK3CB, JUN, CLTC, FH, FANCM, CDH2, SBDS, DOT1L, TYRO3, NCOR1, GATA2, H3-5, ZFP36L2, SAMHD1, NONO, FOLH1, ELN, PTP4A1, FNBP1, PTPN13, ZMYM2, MAML2, FLI1, CPS1, POLD1, H3C15, ASXL1, MSI2, SETD6, PTPN11, DUSP9, AFF3, PIK3C2B, SH3GL1, BACH2, DDX5, MLLT1, LRP1B, TNFAIP3, LYL1, TNFSF13, PHF1, ZBTB7A, BRSK1, CCT6B, ETV6, AMER1, IGK, CDKN2B, PSIP1, PTPRC, TFE3, SMAD2, ARFRP1, MAP2K2, H3C2, ALOX12B, DPYD, MLLT3, FRS2, ABL1, PIK3R3, RAD50, FURIN, DTX1, FOXO4, RAD52, NUF2, PTK6, RPS6KA4, PIK3R1, CYLD, TEK, TRAF5, DDX6, GATA4, PRKCI, NSD2, CD28, POLE, TPR, RPL5, PIK3R2, ETNK1, BCL3, CREB3L2, BRD4, SSX2, NAB2, KDM4C, NEGR1, KLF6, GAS7, TRIP13, SERPINB4, RYBP, PGR, FBXW2, HOOK3, ZFHX3, ERRFI1, IFNGR1

Column: 12885_2025_14080_MOESM3_ESM.xlsx-Sheet1-Unnamed_7
Genes (228): XAGE2, GAGE5, XAGE1B, ODF1, MAEL, MAGEB4, SPAG6, MAGEB1, PAGE2, GAGE12J, CT47B1, SPAG8, GAGE12B, BAGE, MAGEB6, RNF17, BRDT, POTEA, CIMAP1A, PBK, MAGEA6, CT55, PRSS54, CPXCR1, SPANXN3, CTAG2, SSX7, ARX, SLCO6A1, TEX14, CT47A1, MAGEA2, MAGEB5, TSPY2, TENT5D, SPANXN4, FMR1NB, MAGEC1, CNOT9, KIF20B, LY6K, GAGE7, SSX4B, SPANXC, HORMAD2, NXF2B, CCDC33, SSX5, CT45A1, TMPRSS12, SPANXA1, CT45A3, PASD1, SPANXB1, BLTP2, PIWIL2, GAGE6, CT47A5, SPAG17, GAGE13, FBXO39, CSAG1, DKKL1, ZNF165, BAGE5, NOL4, CCDC110, CT47A11, COX6B2, SSX3, SPMAP2, CT47A8, REC114, ANKRD45, RGS22, TDRD6, SPO11, TMEFF2, ACTL8, DDX43, SPAG1, PTPN20, SPANXD, DNAJB8, FTHL17, TULP2, CT47A7, NXF2, CTCFL, SPANXN2, CT47A2, CT45A6, SPAG9, CCDC62, TPTE, HSPB9, HORMAD1, NR6A1, IL13RA2, DDX53, MAGEC2, OTOA, XAGE3, GAGE8, TMEFF1, GAGE12G, TMEM108, CT47A10, TTK, EPPIN, AKAP3, CSAG2, POTEB, AKAP4, IGSF11, GAGE12C, KDM5B, FATE1, ARMC3, CTNNA2, DCAF12, TSSK6, PAGE3, LEMD1, MAGEA12, SPANXN5, SPA17, GAGE12D, GAGE12I, GAGE12F, TAF7L, CT47A3, CABYR, CT47A4, MAGEA10, CEP55, CT47A9, SPATA19, DPPA2, MAGEA4, SEMG1, MAGEA3, TEX15, MAGEB2, POTEH, PAGE1, ADAM29, SYCP1, LIPI, CEP290, TEX101, CTAG1A, POTEG, TEKT5, SSX1, LUZP4, ADAM2, TSPY3, GAGE4, PRAME, MAGEA11, IHO1, CTAG1B, POTEC, BAGE3, TPPP2, ACRBP, FAM133A, KNL1, GAGE12E, GAGE1, ROPN1, NUF2, PRSS50, GPATCH2, PRSS55, CT45A2, GPAT2, PRM2, TFDP3, SPACA3, SPEF2, CCDC83, RBM46, TDRD1, CAGE1, SPAG4, OIP5, CRISP2, CTAGE1, MORC1, MIA2, PRM1, CALR3, MAGEA1, MAGEA9, MAGEC3, CT47A6, ODF2, XAGE5, TSGA10, POTED, GAGE2A, SPANXA2, SSX2, SAGE1, SPANXN1, PAGE5, CBLL2, LDHC, NLRP4, ELOVL4, ODF4, POTEE, GAGE12H, KIF2C, DMRT1, MAGEA8, PAGE2B, PLAC1, MAGEB3, CT45A5, SSX4, PAGE4, BAGE4, SYCE1, ATAD2, MAGEA2B
